Gene lists read by software from the paper's tables and supplementary files (Rummagene). Names were converted to human gene symbols, whatever the organism studied; row order is not kept.

Genes (104): KCNMA1 CA1 CKB CLU AOC3 CALD1 CXCL1 ADH1B MT1M PLAC8 TAGLN MMP1 CXCL3 PCK1 KRT20 SMTN DPT TPM2 SERPINB5 CXCL2 CDHR5 PCP4 HSPB8 MTHFD2 COL1A2 ACTG2 CEACAM1 REG1A FCGBP CCNB1 CKS2 RRM2 SLC4A4 LCN2 FABP1 MYLK NIBAN1 UGT2B17 SORBS1 GUCA2B SORD ABCG2 GUCA2A MS4A12 TNS1 PYY CXCL8 CEACAM7 REEP1 AKR1B10 CDH3 CHP2 MYH11 FHL1 SLC26A2 CA2 SLC26A3 HSD11B2 SELENBP1 CLCA4 MYL9 DES MEP1A MAB21L2 CNN1 GDF15 CRYAB CXCL12 CXCL10 TMEM97 AOC1 SELENOP MMP12 SYNM HPGD PCLAF HBB CD177 ANPEP S100P PAICS IFI6 AQP8 KCNMB1 CXCL9 SRSF6 HMGCS2 SPP1 CEMIP CA4 LMOD1 PDE9A HSD17B2 MGP PRUNE2 PLN PMAIP1 EIF5A IFITM1 PPP1R12B TMT1A ZG16 HSPA2 IGH
Column: 12672_2025_1948_MOESM1_ESM.xlsx-GSE24514-Gene_Names

Genes (342): CRACD MUC12 GPX3 FGL2 SAMD9 PROCR FGFBP1 MYH11 CNN1 LAMA1 ASCL2 CAPN9 PLAU ELOVL6 TUBB2A SETBP1 TP53INP2 SLC30A10 ANPEP MAMDC2 THBS1 GPAT3 SCG2 CA7 TOP1MT SSPN TENT5A GGH AXIN2 TACSTD2 NUDCD1 MMP3 CFH NR3C2 SLC6A6 RARRES1 CWH43 COL14A1 ADAMDEC1 CEACAM7 CEL SOX4 CFAP263 REG3A KRT6B CKAP2 SEMA6D CLDN1 SLC35D3 HS6ST2 CHP2 CDH3 ARL14 SYNM AZGP1 LRRC19 WDR72 PCSK5 CNTN3 KCTD12 AKR1B10 SOX9 P2RY1 NFE2L3 PCK1 ITLN1 PROM2 BMP4 CLU SST PTPRH PPID TESC CFD DACH1 SCNN1B SYNPO2 FAM107B PDE9A ITM2A RNF43 OLFM1 MS4A12 CHRDL1 ABCG2 GCNT2 TMPRSS3 SLC7A5 APCDD1 BEST4 ENC1 DPEP1 LGALS2 CXCL5 SMPD1 B3GNT7 CLDN23 SCN7A PLCL2 GCG TCFL5 CHST5 PITPNM3 SCD MAP7D2 MT1M VIP CA4 CA2 DSC2 ZNRF3 RUNDC3B TRPM6 CLCA1 ANO5 SINHCAF HRCT1 EFEMP1 TSPAN7 CXCL8 CADPS BHLHE41 FOSB PYY CDHR5 VSIG2 PDK4 PLCB4 MMP7 SCGB2A1 SEMA6A NXPE4 POU2AF1 HPGD PSAT1 MMP12 SLCO4A1 ACSL6 GUCA2A SPPL2A TMEM220 SCARA5 EPB41L3 SPINK4 ANLN CLDN8 CCDC80 SLC51B PTPRO MT1H MUC4 TMCC3 AHCYL2 NUFIP1 CTHRC1 BEST2 TRIB3 KIF16B C2 NUF2 ERP27 HILPDA CBX3 VSNL1 CXCL13 SPON1 FOXP2 JCHAIN BCAS1 MALL MT1X REG4 DPT P3H2 CA1 HOMER1 MMP1 ZBTB7C PPBP MFAP5 DHRS11 IRAK1BP1 NR5A2 FCGBP IL1R2 FFAR4 CYP4X1 CEMIP PKIB DCLK1 ANK2 SLCO1B3 RFC3 CDCA7 C7 ECRG4 GLDN PROX1 KLF9 PRKAR2B GDPD3 SMPDL3A CD177 KRT23 LDLRAD3 CA12 SLC60A1 CKMT2 COL9A3 VLDLR CLDN2 IL6R CPM MXD1 AGR3 HSD11B2 BTNL8 CXCL1 FABP6 TNS1 ZIC2 PPAT SLC22A3 AQP8 SLC16A14 RTN1 SYTL4 SCIN INSL5 CEP57 WT1 CXCL12 CXCL11 CDKN2B ST6GALNAC6 KLF2 KLF4 ENTPD5 INHBA LGR5 ZZEF1 CEACAM1 ATP2A3 PAG1 RAD54B CDK1 SI COL1A2 CXCL3 PPP1R12B ZG16 MT1E PMAIP1 MYC HSD17B2 MET AJUBA LIFR SLC39A10 TGFBI PADI2 EDIL3 B3GALT5 P2RY14 FOXQ1 MS4A1 BMP2 ADH1C CLCA4 SGK1 TOP2A MSX1 RASSF10 SORBS2 NIBAN1 UGT2A3 SLC16A9 MT1F MYLK ABCA8 SPINK5 TMEM100 NEBL CPNE8 EPHX4 SLC11A2 SRPX HEPACAM2 SPIB DSG3 RBM24 SFRP2 PLN ADH1B RSAD2 PALD1 EPB41L4A MAB21L2 FBXO32 PPM1H SLC4A4 ACKR1 ATP11A SFRP1 CIBAR1 PARM1 SRPX2 GHR OGN HIGD1A NKX2-3 PLCE1 FHL1 ADAMTS1 DHRS9 PLAC8 TEX11 ABI3BP ACTG2 TAGLN SPP1 LPAR1 PIGR FRMD4B SCNN1G MACC1 SLC13A2 ADTRP COL11A1 KLK10 THRB GUCA2B EMP1 AKAP19 MUC2 TSPAN1 FRMD3 PDE3A KCNMA1 MMP28 GBA3 DGAT2
Column: 12672_2025_1948_MOESM1_ESM.xlsx-GSE32323-Gene_Names

Genes (494): PLIN1 RSAD2 OLFM1 UBE2C REG3A NEBL ASCL2 CDHR2 CXCL5 NPY1R LPAR1 PCK1 EDN3 AXIN2 GPX3 ECRG4 FHL1 GCG NKX2-3 ANK2 ADH1B ENTPD8 LIFR KRT24 TEX11 CNTN3 TMEM140 MCOLN2 TRIP13 GPT PRIMA1 SOX9 PPP2R3A GDPD3 CTSG INSL5 ASAP3 NIBAN1 COL10A1 MT1G USP2 PSAT1 TRPM6 TOP1MT DNASE1L3 EREG TSPAN7 AGT MUC2 BTNL8 MTHFD1L SLC35D3 MYOT CEMIP MT1H SLC23A1 ESM1 LDHD LRRC19 PTP4A3 BMP7 AFF3 SCIN MAD2L1 SLITRK6 SDCBP2 SLC1A1 CLDN2 DNAI4 ADIPOQ CWH43 COL1A1 SERPINB5 MYO1A EFHC2 CLCA4 C1orf115 REG1A LMO3 ARHGAP44 RBPMS2 GAP43 SNTB1 CEL CXCL1 CXCL8 VSIG2 PAPSS2 CCN5 ISX MAP3K20 CFH PHLDA1 PGM5 CRACD SCARA5 CLEC3B HSPB8 AQP8 MMP7 BCAS1 XDH HPGD GNG4 SLC51A ABHD3 BMP3 GPR15LG BEST4 OGN TMEM37 TIMP1 DPEP1 RGMA GGT6 MMP1 BARX2 GHR DEFA6 ST6GALNAC6 SLCO2A1 ZG16 LAMA1 UCHL1 KIAA1549 CA2 TP53INP2 SGK2 TRIM29 CA1 BTNL3 FAM3B MYC FAP CD177 SLITRK3 FRMD3 SRPX CDC25B RETSAT TMEM72 CA4 CA7 SLC26A3 CEP55 SFRP2 FXYD5 HAND2 HILPDA CCDC80 AHCY EGFL6 CLU CDA PLAC8 HMGCS2 TCF7 HSD3B2 CPM CCL8 CLCA1 ADH1C SEMA3D IFIT1 MIER3 MYLK MGP PMEPA1 CXCL12 PI16 CES2 TMT1A DPT FGFR2 SELENBP1 MATN2 MS4A12 PKIB SPARCL1 GZMB PROM2 ABCA8 CAVIN2 ARL14 ITM2C DES BEST2 RNF43 CDH3 LGR5 CHI3L1 MUC12 ZBTB7C CHRDL1 CLDN8 NAP1L2 LY6G6D GLIPR2 ACTG2 NEK2 SEMA6D MT1M REP15 FABP2 MXD1 EIF4E3 TMEM253 COL1A2 UGT2B17 IQGAP2 EYA2 CLDN23 SCGB2A1 IGFBP6 FCGBP AKAP19 HPGDS SYNM KLF9 PLP1 C2CD4A AJUBA OTOP2 TPX2 AKR1C2 GUCA2B TMEM171 MSX2 SHISA2 SLC22A23 VSNL1 P3H2 SLC26A2 GFRA2 CIBAR1 LEF1 STMN2 MMP11 LCN2 EPHX4 MT1F LRP8 TMIGD1 MAMDC2 PHLPP2 GTF2IRD1 NXPE4 ADTRP KLK6 KIF16B GREM2 TMEM100 SLC4A4 SEMA6A FAM107A JCHAIN AKR1C1 NAAA PID1 KLK10 SRPX2 CLDN1 MACC1 CCL19 EPB41L3 EMP1 AKR1B15 NKD2 VIPR1 SGK1 TNFRSF12A GLDN MEP1B ALKAL2 ACADS RUNDC3B RHBDL2 CKB SHROOM4 C11orf86 MAOA SYNC TEAD4 AOC3 CDKN2A B3GNT7 MT1E CPA3 MAOB CD44 AZGP1 F13A1 RGS13 MMP3 FABP1 HEPACAM2 NXPE1 ETV4 CRYAB GPA33 TACSTD2 CPNE8 ABCB1 SPON1 RDH5 GALNT6 EFEMP1 RHOF PADI2 SCNN1B RPS14 ITLN1 PTPRR PPARGC1A GCNT3 KRT23 CELSR1 BEX1 CHGA CGREF1 CTHRC1 CA12 TMCC3 THRB TDP2 PTN RNF152 SPP1 CXCL2 CASP5 DHRS9 RCAN2 PCOLCE2 TRIM36 PLAAT2 ABCG2 NR3C2 SLC9A2 MFAP4 TOMM34 CEACAM1 SMPDL3A SLC51B ANLN CXCL3 C7 ABI3BP CILP SAMD9 PTGIS CDHR5 CASQ2 IL1R2 NXPE2 CCDC68 CNN1 SFRP1 GSN KRT20 CA9 FGL2 MEP1A ADAMDEC1 PIGR PIGZ MUSTN1 LRRC66 ADRA2A PDX1 LYVE1 PLAU ANGPTL1 ENTPD5 FABP4 P2RY14 GBA3 AKR1B10 INHBA SI DSC2 PYY CHL1 LGALS2 HS6ST2 PDE6A ATP11A IL6R EGLN3 SULT1B1 KCNMA1 TGFBI RERGL SLC22A3 ZNF611 ATP1A2 CLIC5 SLC17A4 COL11A1 C2 ARID3A LIPH TRIB3 DHRS11 SECTM1 PAG1 BMP2 CCL28 HHLA2 SLC60A1 TUBAL3 SPINK5 MMP28 SCD MALL MUC4 PDE9A SLC7A5 PLPP1 FABP6 MMRN1 UGT2B15 HIGD1A FOXQ1 TMEM220 ATP2A3 PLCE1 HSD11B2 TMEM236 GUCA2A SYNPO2 NKD1 ACSL6 SST MXI1 ANPEP MYH11 GPM6A OASL AGR3 FXYD3 HBB HSD17B2 BUB1 NPY GDF15 SCG2 NFE2L3 NR1H4 AMN PLN APOC2 PLA2G10 PBLD PRKACB CHP2 HRCT1 PTPRH TNFRSF17 NRXN1 FBLN1 TSPAN1 NR5A2 SLC16A9 PPM1H CD36 AHCYL2 PLA2G2A HAPLN1 VIP EPB41L4A DDX60 TGIF2 CEACAM7 KRT6B CDH19 HOMER1 UGT2A3 MFAP5 PDK4 CDKN2B SLCO4A1 DACH1 DEFB1 EVA1A KIT SHISA3 MMP12 CFD PLCD1 KLF4 GCNT2 SLC6A6 TESC ITM2A
Column: 12672_2025_1948_MOESM1_ESM.xlsx-GSE44076-Gene_Names

Genes (58): NXPE4 KRT23 CA4 DHRS11 AKR1B10 CHP2 ABCG2 CXCL5 ARL14 VIP CHGA IGH PHLDA1 CA1 BTNL8 CEACAM7 FCGBP CEACAM1 MS4A12 SST SPP1 IL1R2 ADH1B ZG16 MUC4 CEMIP GUCA2B ADH1C LRRC19 CXCL8 TACSTD2 PLAC8 DHRS9 SI UGT2B17 CHI3L1 MT1M GUCA2A ADAMDEC1 PADI2 GCG COL11A1 INHBA CLCA1 CD177 AQP8 ABCA8 HSD17B2 CLDN8 CA12 SLC26A2 SLC26A3 CLCA4 PDE9A SLC4A4 ANPEP HMGCS2 CA2
Column: 12672_2025_1948_MOESM1_ESM.xlsx-GSE44861-Gene_Names

Genes (286): SDCBP2 SIM2 ADAMDEC1 HIGD1A GDF15 SRPX CLDN23 MTHFD1L MFAP5 MMP7 ISX NAP1L2 SLC13A2 SRPX2 OTOP2 C7 AFF3 ANLN CLEC3B TESC LGR5 ALKAL2 TMEM100 RUNDC3B VIP MMRN1 MMP3 PDE6A TMEM220 ALDH1A1 HOXB13 MEP1A SCG2 PTGDR COL11A1 SCNN1B KRT24 KLF4 PKIB CDH3 OGN REG3A TACSTD2 ADH1B POU2AF1 SEMA6D BEST4 CD177 CCDC80 SHISA3 SLC26A3 EPB41L3 JCHAIN SLCO4A1 BEST2 SCGB2A1 LYVE1 ZIC2 SST CLU MAMDC2 GTF2IRD1 CLCA4 CNN1 CXCL1 ADTRP CDH19 CLDN8 MUC12 CA2 PLAAT2 SPON1 SLC9A2 CLCA1 AMPD1 KIAA1549 CILP CXCL12 CGREF1 NAAA CFD INHBA NPY1R CFH CYBRD1 NKD1 SELENOP GCNT2 TGFBI UGT2A3 MUC2 PSAT1 NFE2L3 DSCC1 PRIMA1 PLN THRB CTHRC1 INSL5 CXCL5 MATN2 PLAC8 SLC17A4 SPINK5 ASCL2 MACC1 SGK1 MS4A12 FOXQ1 CDKN2B NEBL KIT CEACAM7 CLDN1 GPR15LG RGS13 SLC51B HPGD SMPDL3A REG1A TRIB3 FHL1 PLCL2 MT1F NR3C2 ETV4 LAMA1 PHLDA1 EPHX4 PDK4 BCAS1 CA4 CDHR5 AKAP19 CCL8 RNF43 SYNPO2 SLC6A6 MT1M ADH1C SLC60A1 DHRS9 HSD17B2 EDIL3 TNFRSF12A GHR TMT1A LGALS2 SFRP2 MMP12 GREM2 NRXN1 SERPINB5 ABCG2 TRIM29 SLC22A3 CD36 SETBP1 BMP3 IL1R2 FGL2 PYY CHI3L1 PITX2 TOP1MT SLC7A5 FABP2 SLC15A1 GCG TRPM6 CXCL8 HHLA2 SLC28A2 CHRDL1 ANO5 SLC35D3 GBA3 MMP28 VSIG2 VSNL1 DPEP1 PDE9A CTSG GUCA2B AXIN2 NXPE4 ANK2 HILPDA ATP1A2 ECRG4 CA7 HEPACAM2 TNFRSF17 LPAR1 EDN3 SYNM TMCC3 LRP8 COL14A1 TENT5C SCN9A EREG PADI2 TMEM171 PCK1 PCOLCE2 AQP8 PLP1 BTNL8 MT1G ANPEP CHGA AOC3 BTNL3 MT1H RNF183 B3GNT7 LRRC19 MSX2 MZB1 DPT EPB41L4A TSPAN7 SEMA6A STMN2 NXPE2 MYEOV SI MMP1 CXCL2 TMIGD1 CKMT2 CPM CAVIN2 SLC6A20 MYOT ATP11A CNTN3 CPNE8 NXPE1 AKR1B10 LIFR KRT23 CA12 GLDN ZG16 NKD2 SCIN NR5A2 CLIC6 FABP4 KCNMA1 REP15 TCN1 SMIM5 LY6G6D IGFBP6 C1orf115 CHGB CXCL3 GSTA1 BMP7 FBLN1 PGM5 MS4A1 CHP2 LDHD SLC26A2 ABCA8 ACSL6 FABP6 SLC4A4 CEMIP TRIP13 FCGBP CA1 ABI3BP RNF152 SFRP1 SCARA5 CWH43 TMEM236 ITM2A MYH11 RCAN2 GUCA2A
Column: 12672_2025_1948_MOESM1_ESM.xlsx-GSE113513-Gene_Names

Genes (154): FGFR2 LBP CDHR5 CLCA4 AKR1B10 APOA2 COL11A1 MT1F CA2 EDNRB LGR5 HSD17B2 FERMT1 FXYD1 ALB NPY1R CHI3L1 MMP1 PLG SOSTDC1 TOP2A MMP28 PPP1R1A IGH SERPINB5 KLK10 KIF23 MFAP2 WNT11 HPD FAM107A CFH HSD17B6 DPEP1 TESC CHP2 NR3C2 CEMIP CST1 CXCL12 HBB HP ALDH1A1 PCK1 UGT2B17 SCNN1B NXPE4 GCG BCHE COL1A1 CEL ATP1A2 CLU ETV4 ADH1C FAP FANCI EFNA3 KNG1 PYY ABCA8 SLC6A6 EREG SI ASCL2 CXCL1 LYVE1 GHR MS4A12 MMP3 CFHR4 KRT23 PMEPA1 HPGD TF CEP55 KIF20A GPX3 ITGBL1 GPSM2 SOX4 FHL1 DPT C8G CXCL8 SPP1 GUCA2A SULF1 GPRC5A UGT2A3 CEACAM7 CFHR5 MMP12 CDH3 C7 SOX9 FGA DNASE1L3 MMP7 TMEM158 SLC2A2 ZG16 FABP4 CA4 SLC26A3 S100P SLC4A4 TMEM100 NEK2 FGG AQP8 COL2A1 GPM6B COL1A2 MMP11 LCN2 UGT2B15 GPM6A CWH43 BMP4 EPB41L3 G6PC1 SYNM AHSG APOC3 RNF43 LIPC ADH1B FKBP10 CA1 CLDN8 CLCA1 HMGCS2 DUSP1 CXCL3 ORM1 FGB ALDOB PLP1 CFD CCL20 COL10A1 INHBA MT1M HBG2 TSPAN7 TMT1A APOA1 MYH11 ANPEP TTR DMD BAAT TNXB
Column: 12672_2025_1948_MOESM1_ESM.xlsx-GSE41258-Gene_Names

Paper: PMC11847767 (part 2 of 2)
